Gene lists read by software from the paper's tables and supplementary files (Rummagene). Names were converted to human gene symbols, whatever the organism studied; row order is not kept.

Genes (293): TMBIM6 CES2 CYB5A PROX1 CFHR3 FMO5 GC ITIH1 CYP2B6 ECHS1 DECR1 GBA3 GLYAT ATP5PF ACADSB MT1M SPP2 MBL2 DCXR PON1 PROZ CBR1 SLC2A2 SCD CFHR4 SERPINA11 ASGR1 ITIH3 DPYS C1R DHTKD1 EHHADH APOA1 IGFBP2 GADD45A GSTA1 ABAT HLF SHMT1 GHR CES1 HAAO HPD PIPOX C4BPB AADAC PAH ALDH1A1 MTHFD1 UGT2B7 ACAA2 RIDA ALDH1L1 SERPIND1 FGA SOD1 PPP1R1A MSMO1 GGH CFHR1 CALD1 GYS2 SDC2 ECHDC2 AHSG MT1F HAMP FGG SLC10A1 C1S AGT ACADM MST1 A1BG ANG GADD45G PRG4 KLF15 VTN AKR1C1 UPB1 CMBL C5 CFB IL1RAP RHOB PGRMC1 RETREG1 LRG1 SERPINF1 ALDH6A1 ABCA1 CYP2E1 HSD17B6 HAO2 PHYH TTR HAL CAT SULT2A1 SCP2 ORM2 APOA5 ALDOB PSAT1 PCK1 ADH1B CPB2 ITIH2 PCBD1 FGB HP F12 SDC4 MLXIPL SLC39A14 FBP1 AR GLUD1 OAT VNN1 SERPINA3 CYP2C19 BCHE SLC22A1 FGL1 HRG IDH1 RCL1 TMEM176B MT1E RBP4 GNMT SERPING1 TMT1A C3 F2 AOX1 BKGD TMEM176A ALDH8A1 PBLD CYP8B1 UGT2B4 RARRES2 HPN LIPC ALDH2 ASGR2 HPR TDO2 ERRFI1 KLKB1 FN1 G6PC1 APOC1 SORD MTHFS MTTP AMBP APOB CYP4F2 UQCRQ KNG1 GPT2 PTP4A1 SLC38A4 ASS1 ORM1 SERPINF2 RGN CYP2A13 ADI1 AFM APOC4 C8A IGFBP1 UGT2B15 HSD11B1 ACSM2A PLIN2 CPN2 C4BPA GATM MT1X ACSM5 PLG SERPINA1 CYP2C9 SLC7A2 PON3 LEAP2 SDS CFL2 CLU UGP2 SERPINC1 HGD APCS PTMS MT1G CYP1A2 C8B PEBP1 APOF AKR1C4 AGXT ANGPTL3 NADK2 SLC27A2 ADH6 PCK2 CDO1 CYP4F3 ACAT1 MGST1 CYP3A4 F5 CFH ALB HPGD A1CF CYP27A1 SLC13A5 ARG1 PROC SLC27A5 MT2A BNIP3 FTCD APOA2 BHMT2 TF CYP3A5 AZGP1 MAOB MMUT CP CYP4A11 PDK4 HAO1 MYO1B APOM C9 ATF5 SMIM14 APOC3 TLCD4 GOT1 BHMT AQP9 HSD17B13 C6 FMO3 CXCL1 GSTA2 PPARGC1A ALDH7A1 ENPP1 CPS1 ELL2 APOH EPHX1 F9 IGF2 ACSL1 ADH1A AKR1D1 SELENBP1 LECT2 CFI TAT GLYATL1 ADH4 CYP2C8 APOE UGT2B10 MAT1A ZFAND5 COBLL1 HPX SERPINE1 BAAT GRHPR HMGCS2 C2 NNMT PRDX3 INSIG1 FABP1 ALAS1 PTGR1 PRDX6
Column: 41467_2024_45128_MOESM13_ESM.xlsx-Suppl_Fig_3b-AIZARANI_LIVER_C11_HEPATOCYTES_1

Genes (223): AKR1D1 SAA4 LRG1 CYB5A ITIH1 ADH6 APOC1 FAH GADD45G ALDH2 A1BG UGT2B10 HAAO ACAT1 ACSM2A CYP2B6 GAMT C3 ADH1B ABHD14A-ACY1 HSD17B6 C8A ABAT PLA2G2A ASS1 RARRES2 PTP4A1 MPC1 TF C4BPA DCXR GPX3 CYP4A11 APOA5 TTR FBP1 SERPINA11 AGXT SLC27A5 CYP2A13 GLYAT FGA PRG4 PRDX6 ASGR1 QDPR CFHR3 VTN CYP2C8 PTMS MAT1A SERPINA3 SAA2 MGST1 MT2A BNIP3 AZGP1 APOC3 SHMT1 CP ORM2 SERPINA1 SORD APOH HAO1 ACAA2 RBP4 IGFBP1 GPT2 MLXIPL SERPINC1 ALAS1 ATF5 HAMP CFH NNMT TAT FTCD BHMT MT1F HGD PCK1 PTGR1 TLCD4 APOA2 HPR SERPINF2 SCD CRYL1 APOM C1S FGL1 MPST C2 SOD1 MST1 GLYATL1 NIPSNAP1 CYP3A4 A1CF MTHFS ITIH3 ETFB CMBL UGT2B7 EHHADH ECHS1 FGG ARG1 AFM PEBP1 LECT2 SERPINA6 APOB SPP2 SULT2A1 ADH1A TMEM176B FABP1 SMIM14 CFB CES1 MT1E HPX CYP8B1 ADI1 MT1H PHYH UQCRQ SDS KNG1 LEAP2 HP ASGR2 APOC4 LDHA INSIG1 RGN FGB PCBD1 GATM APOA1 CYP4F3 RIDA SCP2 GRHPR F2 ALDOB IGF2 C1R PLG TST HMGCS2 TDO2 CYP1A2 CPN2 C9 F12 SAA1 RBP5 SLC10A1 IFITM3 CYP2D6 ANG FMO3 BAAT C8B PON1 SLC22A1 DPYS CYP27A1 F9 CPS1 QPRT CYP2E1 LBP CYP2C9 FTL SELENBP1 ANGPTL3 APCS AHSG PIPOX HAO2 CFHR1 ACSM5 ORM1 SERPIND1 HRG ALDH1A1 C4BPB HPD PLIN2 BHMT2 GSTA1 ALDH4A1 ALDH8A1 CLU PON3 PRAP1 ATP5PF ALDH6A1 ALDH1L1 EPHX1 TMEM176A AKR1C4 GJB1 GC APOE PBLD SERPINF1 RDH16 SERPING1 HPN MT1X CRP REEP6 GSTA2 ADH4 AMBP IGFBP4 MT1G GPX2
Column: 41467_2024_45128_MOESM13_ESM.xlsx-Suppl_Fig_3b-AIZARANI_LIVER_C14_HEPATOCYTES_2

Genes (102): CYP2C8 C9 CLU HPN APOB APOH SERPINF2 APOE ADH1B CFH TMEM176A CP C1R MT2A ORM2 AZGP1 CYP2A13 C3 MLXIPL HPX CFHR3 ACSM2A IGF2 APOA2 AGXT CYP4F3 ADH1A F12 SERPINC1 CES2 FGL1 TNFSF14 CRP MST1 APOC3 CYP1A2 F5 FGB CPS1 SERPING1 HP FTCD ANG DCXR ADH4 LRG1 SERPINF1 SULT2A1 RARRES2 SERPIND1 AMBP IGFBP2 FN1 PLIN5 CYP8B1 FGA FGG APOC1 CYP2C9 SLC27A5 TF F2 SAA1 VTN ITIH3 ASGR1 MAT1A SELENBP1 PTMS BAAT IGFBP1 CES1 RBP4 ITIH1 A1BG SERPINE1 ACSL1 NNMT GPT2 TMEM176B C1S HRG UGT2B7 CXCL1 CYP2E1 SERPINA1 AFM CFB APOA1 CYP2B6 ABCA1 KNG1 C5 APOA5 CYP3A4 ASGR2 ORM1 SERPINA3 AHSG CYP2C19 EPHX1 PLG
Column: 41467_2024_45128_MOESM13_ESM.xlsx-Suppl_Fig_3b-AIZARANI_LIVER_C17_HEPATOCYTES_3

Genes (402): ALAS1 CHORDC1 RCL1 H6PD TENM1 TMEM192 MDM2 GMEB1 PDE4DIP ZNF283 GGPS1 RUNDC1 C4BPB DSTYK QSOX1 CFHR3 QTMAN LMOD3 ABCA5 SHROOM1 SELENOO FTCD LRRC57 PLEKHA2 ITSN1 ZNF419 UBN2 GPAM ARHGEF26 CCBE1 GPT2 RNF216 BHMT2 APMAP SVOP ZNF454 OLAH ALDH1L1 MKNK2 NNT NBPF12 METTL21A PLIN5 RBBP5 MAVS PPP6R2 TMEM87A IDS ITIH3 C8A HAL BIVM PABPC1L MLXIPL KIF1C SEMA3E CCNL2 HGFAC FOXO1 CYB561A3 FST CYP2B6 XKR4 UTP23 SLC39A14 F12 HAO2 MST1 GCKR SLC31A1 A2M CPS1 DDX10 FAM20A GSDMB ITPR2 MAST4 C17orf75 DSG2 ARHGEF10L ST3GAL6 DIS3 TUBD1 PNISR CPEB4 FBXL18 PCYT1A C15orf40 MFAP5 DNAJC22 LRRC27 ANGPTL4 HEATR5A CLMN TUT7 MREG GTF2H2 UBE2G2 COBLL1 COL27A1 NUGGC PPP2R1B PNPLA3 DCPS ACAD11 RALGAPA2 AFM CYP2C8 GFOD2 FBXO22 SH3PXD2A PPP1R3B ZNF426 ABLIM3 VSIG1 FBXO48 RIOK3 DESI1 ZNF639 ULK1 SLC13A5 METTL2B ABCC2 PCDHB1 AASS WDR31 PAN2 ZKSCAN1 NTRK3 CYP3A5 COMMD2 CCT8 MAT1A C2orf68 MAS1 ABHD15 ADCY1 VHL DST ARG1 FMO3 DDI2 IDH2 CFH BCL6 PHACTR4 MUC3A NLRP12 L1TD1 EFNA1 GADD45G PPARA HPX PPARGC1A BCO2 HEMK1 ZYG11B ZNF154 C5 NOS1AP DSG3 ERRFI1 CNKSR3 ICA1L FAXC CAPN3 PTK6 NCBP3 PROC LONP2 DNAJA1 ZMAT3 WNT2B TAT C5AR2 NEDD9 PTAFR PAH YIF1B CYP2C9 CA5A ZBTB25 YIPF4 TEAD1 CHDH NSUN6 SLC25A16 CLNK GPR82 PROX1 IRS2 IKBIP TENT5A DHTKD1 FOXO3 UBR4 EMC10 ACACB PCDH11Y LRP6 ABCC3 ABCA6 KLF6 NR1I2 SEC14L4 SLCO1B3 CP TTC38 CSAD FBXO21 NDUFV3 TRIM72 ZNF641 TRMT9B RANBP10 ADGRA3 ACSL1 LEAP2 SLC7A2 FHL2 MEGF9 AIPL1 COL18A1 ACER3 ERBB3 CCDC30 ZFAND5 CHRD CYP2A13 STEAP4 PLGLB1 FAM161A CXCL1 HLF TSLIG3B BHMT SERAC1 FBXO17 ENPP1 SIN3B ZNF264 GLYCTK GNL3L MACC1 PIK3C3 ZHX3 TIPE1 GTF2H2C ASL EPHX2 PROZ ARMC9 PTP4A1 CEP89 GRTP1 SLC60A2 IL1RAP INSIG1 GRB14 RBL1 ZNF556 AK3 RAD54L2 NAA16 AHI1 SRD5A1 HGD ECHDC2 PHF8 SLC27A2 AP1M1 CYP4F3 SNAP29 TNRC6A SLC43A2 ELL2 ACADVL TSHZ2 MIGA1 NBPF11 SLC25A13 PNPT1 FMN1 TLCD4 F7 C6 ABCA1 SUGP2 POLR2J3 HPN PHF6 GCGR RPS27L ASPG KCNA7 CAMK1D RSPH3 MAP3K14 SLC17A9 SLC28A2 LRRC58 KPNA6 POR MTMR9 ID2 MYO1B RPS6KA5 ZC3H13 FKBP5 C1R MPV17L ADGRG6 CYP3A43 SLC35E3 AR SGSM1 GNE KREMEN1 ACSM2A NFX1 LRCH3 ADPRHL1 PCK1 PPP1R12B ZNF554 TJP2 PHKA2 ASGR1 FYB2 SLC14A2 MOGAT3 SRSF11 TAF8 RHOBTB3 BAAT MTO1 HELB RAB27A GOLGA8B SDS SLC25A18 SCML1 PTPN3 SEC23A A1CF KCNMB1 SIK2 HDHD3 CYP2D6 ATF3 MLXIP LYRM7 COLEC12 VEGFA PLIN4 IYD SLC25A37 ACSM5 RNF41 SORL1 RNF115 SELENBP1 FMO5 TNFSF14 STAT3 AIG1 CRP PDE6A TLCD2 IGFBP1 VSTM4 ONECUT2 HSPA4L XPR1 FEM1A F5 AGXT PCLAF SLC23A2 INTS6 CYP3A4 ARSK DGKH CYP2C19 HAP1 PDP2 ZNF605 BCDIN3D PEDS1 LEPR TMEM106A IL6R ITIH1 CMC2 ZNF101 GTPBP10 ARL10 FBXO31 CCDC142 ZNF397 BDH1 GABPB2
Column: 41467_2024_45128_MOESM13_ESM.xlsx-Suppl_Fig_3b-AIZARANI_LIVER_C30_HEPATOCYTES_4

Paper: PMC10834515
